Paper: PMC12502410
Source: Rummagene, which extracts columns of genes from supplementary tables. Genes are given as human symbols even where the study used another organism, and not in the table's order.

Column: 12870_2025_Article_7250.nxml-Table_3-DR
Genes (5): HR, TBXT, MTR, NR3C2, MAP3K14
